Paper: PMC10979865 (part 1 of 3)
Gene lists read by software from the paper's tables and supplementary files (Rummagene). Names were converted to human gene symbols, whatever the organism studied; row order is not kept.

Column: media-1.xlsx-1a-Supplementary_Information_Table_1_Differentially_expressed_genes_in_engineered_cardiac_tissues_treated_with_patient_autoantibodies
Genes (1012): ANO5 FGF18 SLC12A6 SSR4 ATP5MC2 BRI3 SEC31A ZC3H11A SVBP EMC6 SMIM10L1 AHCTF1 ZNF521 ZNHIT3 IRF2BP1 ANAPC1 PIK3C2A TPP1 ITGA1 LATS1 ATM PPP2R1B HBD S100A13 ATP5F1D MT-ND4 DCAF12 AARSD1 MRPL57 YBEY GADD45GIP1 GTF3C2 PLXDC2 RPS12 DCTPP1 COX7B ROMO1 FAM3A CUEDC1 MACROD1 NCOA3 FUNDC2 WDR36 TMEM223 NDC1 MYL3 SGPP1 SPTLC1 LNPEP LIN7B SNRPC MRPL18 MON2 PCDHA10 TPRN DDN COMMD7 CSNK2A1 IL1R1 YTHDF3 SLC11A2 MTG2 DRG2 ERBIN TTC13 SLC39A10 SEC24B RPS8 S1PR3 RNF111 TM9SF3 TGFBR1 ATP6V1F IDE SURF6 MRPL33 MICOS13 COX8A RPS7 NDUFB7 UQCC2 ATRNL1 TCEAL4 GALNT7 PAQR3 MRPL23 LAMP2 GABPA RPS10 PUSL1 LSM4 MKNK2 FAM117B NDUFB9 DSG2 RPL10 PDS5B RALGAPA1 GABRB3 STAG1 RNF7 ATP7A UBR2 ARCN1 SEMA3C TRAPPC1 COMMD6 OSBP TMA7 ACBD6 PLEKHO1 HEXIM1 UGGT1 PRKAA1 RNASEL SMARCAD1 DEXI FAM229A DPP7 COX5A FOCAD HRAS GFPT1 COX6B1 TSTD1 TASOR2 FAF2 RPL13 NDUFA2 RPL35 PCDHB2 NRIP1 RPS29 RBCK1 RPL15 CRIP2 GOLM2 MRPL14 NDUFC1 SAT2 CDK17 FIS1 PPP1R35 TEAD4 TPT1 PIK3R4 COXFA4 RPL41 RAB3GAP2 GPSM1 ENPP1 PSME1 RTL8C DPY19L1 LSM7 SKIL CYP7B1 CISD1 SERF2 EEF1B2 RPL24 B3GNT8 LAGE3 DGCR6L OXLD1 MBD3 TNNT1 EID1 SEC23B TADA3 TMEM203 C5orf15 SELENOH RPL9 SLC35A3 NDUFAF8 NTMT1 NDUFB2 COLEC12 TENM3 PPP6R3 JAML COX6C PTK2 TM9SF2 TAPBP ENTPD4 SRP14 DOCK7 RPL31 CASZ1 MRPL20 COX17 MCRIP2 COX7C NEO1 TRAPPC5 MYO1B TIMM13 RPLP2 MRPL41 ESYT2 MRPL2 USP30 TLR3 CIB2 MBNL1 RPL36 ZFAND2A XRN1 NDUFA11 CHCHD6 PFDN2 ZNF771 MFSD6 PPDPF RBX1 ENTPD1 CNOT1 RALGAPB THAP4 RPS28 MRPL37 RPS17 UQCC4 ZFAND2B NOL7 LGR5 LMBR1 ST6GALNAC4 FZD6 NHSL3 PARG NUP133 PTPN13 SLC17A5 LSM2 BBLN FKBP5 PSMD5 HELZ RAD23A MEX3C MCRIP1 ANAPC11 SNX12 TOMM7 ATP5ME DNTTIP1 EDEM1 WDR83OS CSNK2B UBA52 RPL5 NUBP2 B9D2 TMUB1 ALKBH7 NDUFB1 DRAP1 JAK1 FUZ RBL1 WASHC5 KIAA1217 RPL7A RAB4B FAAP20 ZYG11B PPP1R1A RPS19BP1 DDX6 RPL13A NDUFS5 PHTF2 ZNF511 PIGN PHKA1 ATP13A3 TRPM7 NME2 NRP2 ATP6V0A2 GTPBP6 NAA38 REXO2 RPL18 NCSTN UROS FBL SLC71A1 GOLPH3 SLC30A7 ZNF615 COL4A3 PMF1-BGLAP NFKBIL1 MRPL51 FAM8A1 RPLP1 HINT1 OAZ1 RPL14 GNS RGL1 SPSB3 VPS8 SLC39A9 DPY19L3 ERO1B PALM PHLDA3 ADAMTSL4 SELENOM POLR2F NUMB GEMIN7 MGST3 FAU EEF1D VEGFB LRRC75A SCO2 RANGRF UBL4A DPM3 ENDOG SNTA1 SPG11 CTTNBP2NL OSMR NKIRAS2 BAX KAT6A KLHL24 TNNI1 SH3BP2 BAG1 LRIG3 SERINC1 BAD RYK RBM12B LAMTOR5 TRIR HSPB1 SLC23A2 GJC2 SIAE CHLSN TCF12 RBM17 PCNX1 PDGFRA MRPL46 INTS14 OBSCN HES4 UBTD1 PCDHGB6 ATP5MC3 ITGAV HEBP1 RPL34 ATP5MK KCNJ4 ZNF580 RPS27 MT-CO2 C19orf53 ZBTB33 SNX19 GJA3 RPL21 BOLA1 SLC66A2 TMX3 SS18 MAN1A1 MFAP3 ZNF48 DPY19L4 COPA LAMC1 ATXN2 PABPC4 METTL26 NTHL1 IQGAP1 H2AC19 CHCHD5 LANCL1 TXNL4A B3GALNT1 EMC9 TCEA2 ZDHHC21 DYNLL1 RBSN SON POLE4 RANBP3L DYNLT1 MESP1 CDC50A ATP9A GLI4 WDR11 SLC35A5 RHOH METRN DNAJC17 SLC44A1 NEDD8 RPS27A SMARCA2 CZIB CANX RPL37 COL4A5 SSNA1 ZFYVE16 FBXO17 EOLA1 UBXN1 PRDX5 PRMT1 SARNP RPS5 SLC39A14 SRF RPS20 C19orf81 RPL35A MRPL21 SH3BGR ATL3 HSPB2 LEMD3 ARSB LRRC75B MED23 RPS25 SLX9 SOD2 MCUR1 MED19 GNAS MT-ND3 GALC UQCR10 SLC35D1 SLC38A2 YJU2 ATG101 ACO1 COX7A2 ZNF593 CLASP2 UQCRH NOMO2 DVL1 MRPL54 UQCR11 CTDSP1 SNRNP35 BTF3 C1orf122 USE1 NPAT AP1G1 DBNDD2 SEL1L OST4 SERTAD1 EGLN2 DOCK1 PCYOX1 C12orf57 RNF181 EEF1A1 NID2 EDF1 EEIG2 RPL7 FTO PCDHGB4 SLC25A24 SETD2 UTP20 PAM16 IAH1 RPS21 MRPL40 MIIP GPS2 FAM120B SNU13 COX14 GK5 ANKRD30BL STT3A SRGAP2C MRPS12 VAMP5 ADAM10 ZBTB47 ERAP1 TMEM248 UGGT2 CKAP5 ROBO1 SLC26A2 NDUFAF3 POLR2L FKBP8 RPS15A MINPP1 ATP11B DNAJC16 JAM3 ANKRD42 PSEN1 PDCD7 TMEM131L ACSL3 ZMAT5 PDLIM4 SMIM26 PHC3 BUD31 IL6ST RPL36A RNASEH2C NDUFB11 LRCH3 TOR1AIP2 RP2 NIPA1 BRD4 FBXL22 SGF29 MSRB1 LRRC24 HEATR5A TPM1 RPL17 LAMTOR4 SLC40A1 RBP1 PPIP5K2 LRIG2 TTC21B PRRG1 ARF5 CLDND1 SEMA6D POLR2G ZC3H7A SEC24A GASK1B NPAS1 SETD1A TNNC1 MLST8 MAP1LC3A TIMM17B PYM1 MPZL1 RPL29 PTPRG RPS2 TAF10 WDR7 SGCB SNRPD2 DAPK3 RASL10A JOSD2 GTF2I RPP38 MYL9 POLA1 VPS41 LAMTOR2 TNKS2 TFPT SOCS4 HIKESHI SNRPG TIMM44 RPS13 ARL6IP4 CHMP4A ZNF280C MIA3 RPL23 NOSIP SPMIP6 MRPL52 TMSB10 ATP5PO TOR1AIP1 NOP53 CIAO2B RPS26 MZT2B REX1BD RNF166 NDUFS6 ZNF347 THADA SELENOW HEATR5B PMVK ATRN TRUB1 MRPS5 HGSNAT TMED7 PDLIM1 TM9SF4 ERVK3-1 SH3BGRL2 ZCCHC17 MAD2L2 PAXX RPL38 SLC44A2 PPP4R3B BZW2 PTRHD1 ZNF611 MZT2A TPTEP2-CSNK1E PMM1 PDP1 RPL27A VCPIP1 SACM1L COMTD1 C19orf25 ASPNAT ZNF358 PPP2R3B NUP160 ENTPD6 ZNF772 MDH2 POLR2J DCTN3 ADGRA3 CISD3 RIC1 MRPL4 MYL7 NACA YBX1 SPEGNB SLC9A6 NDUFA1 PRRC2A RDH13 LSM10 FRS2 MTPN PHPT1 HINT3 PSMB10 NICOL1 CSAG3 MT-ND2 RPL10A XPOT ELOB ATP5MJ ZNF524 NEDD4 SLC9A9 PREPL ALKBH4 CDK14 POFUT1 SCN8A DYRK4 DENND6A NUDT22 HACD2 SENP1 NUP155 SEC24D ZNF205 GNG5 CCDC107 DGCR6 DOT1L CCNI RPS18 LMOD2 RPL39 RNF208 ZNF451 NFAT5 SETD7 RHOG RPS14 GTF3A MOB2 TGOLN2 FAM229B SLC30A6 CLCC1 CMC2 MED31 ADRM1 LYRM4 PPIA NDUFS8 ACSM5 NUDT14 KRABD3 TRAPPC11 FNDC3A AGPS TMEM41B RASSF7 SCD POLR3K CPD TMEM181 ATP5F1E RPS4X LMBRD2 MYL4 UBXN6 SDHAF1 CRADD RPS11 RLIM INPP4A SMDT1 PRADC1 FHIP2A PSMA5 POLR2I UQCRQ RBBP5 GABARAP PDE3A INTS2 MTMR6 JTB TOMM6 BTBD3 ZFYVE19 TMEM184C MRPS21 ZNF768 MYL2 GLCE RPL23A MTLN WWTR1 MRPL34 CDC34 FRYL ILKAP STUB1 BPNT2 PCBP1 CUL4A STOML2 PLEKHJ1 SDE2 RPL18A FKTN RILP MANEA GPAM NKAP RPS3A CPTP TEN1 PXMP2 SPAG7 LIN7C HMGCR SPIN1 PTPRK STOM CCDC12 POPDC2 KLHL9 IFI27L2 RTL8A DICER1 YTHDC1 DYNLRB1 LPCAT2 HSPA13 USF2 JAGN1 TBC1D23 FNBP1L C1orf35 MICOS10 EIF2AK3 C1orf53 PCDHB10 ZMPSTE24 PCDH18 SLC30A5 TMEM141 HSD17B12 ZEB2 CTNND1 SERINC3 CD109 SORT1 UBE4A MIF COPB2 TNNT2 LRP6 MAP3K1 MAPKAPK2 RPL28 RNGTT SCARB2 NTAN1 UBE2M MRTFB SLC37A3 RPL36AL CWC15 ANGEL1 ADCK5 GMCL1 PTBP3 NOMO1 C1QL1 CD164 COPRS SLC46A3 GIPC1 RPS6 TMTC3 SMIM20 SFXN3 MT-ND1 SCAND1 MRPS18A CTDNEP1 RPS19 FCHO2 RBL2 NDUFB6 NDUFAB1 CCDC106 SECISBP2L GSTO1 RPL32 LTN1 FAM50A IDS ABHD17A RPL12 TUT7 GLG1 ANKRD28 TLE5 NPC1 MRPS24 ANKRD9 PARP4 KCNC4 PSMD7 GCSAML CHMP4B ATP10D NUP98 COA4 RHOD UBL5 SHISA4 WHR1 NCBP2AS2 FBRS FKBP2 ATP6AP2 SYNJ1 TFB1M PQBP1 GAPVD1 TBKBP1 BANF1 MRPL53 ABHD8 MED14 HPS3 SOS2 ADGRL2 EEF1G RPL37A LONP2 ZNF260 PSMG3 RPS15 GUK1 PSD APBB2 CAPRIN1 FXYD1 HELB ZNHIT1 SRSF8 SEMA3A NENF RPL27 ECI1 MRGBP EDEM3 PRRC1 CHM ACADSB COMMD1 BLOC1S1 ZNF776 SPEG LRRN1 COA3 SLC35F5 PCBP2 F8A3 C4B RHBDD1 TIMM8B EOGT SLC71A2 EXT2 ITGA11 CORO6 ENPP4 CLTC ZNF428 SIVA1 NME4 PDS5A A1BG TNNI3 ZNF219 PFDN5 RELCH BAIAP2 WASHC4 SPRED1 DGUOK COPS9 B3GLCT EFCAB14 TGFBR2 RASGRP2 ZDHHC20 PCDHA11 CENPB MRPL12 PTPMT1 SH3GLB2 ISOC2 RPP25L CFDP1 MYL6 COG5 AQR MTMR12 ITGAE UBAC1 SDR39U1 HIGD2A TPP2 HDAC9 AHR EDNRA RPS16 CBLB DENND4C MALSU1 THAP7 TJP1 H3-3A RPL26 TIMM10 NDUFA13 MRPL11 MBTPS2 GIGYF1 SNRPB RANBP3 DUSP26 EMC1 CAND1 TMEM168 GTF2F2 CUTA NME6 PWWP2B UQCC3 SMAD5 TBCA MGMT SPAST ZNF449

Column: media-1.xlsx-1b-Supplementary_Information_Table_1_Differentially_expressed_genes_in_engineered_cardiac_tissues_treated_with_patient_autoantibodies
Genes (689): RABGAP1 RYK MAPK1 ARL5B SLC30A5 NPRL3 RABL3 OGFOD3 FAR1 TMEM161A MVD PGGT1B SNRK XRN1 DPY19L4 C1orf35 PLEC TRMT112 LIFR SOS2 NIPA1 RNF217 APPL1 SYPL2 ABHD5 ITGA6 FAAP20 NPNT TMTC3 ACER3 SS18 RPL13 NDFIP2 NT5C2 PRKAR1A MOB4 STRN3 MBNL1 TMEM168 EFR3A TSPO TMEM131L TOR1AIP2 EEF1A1 PDGFD PPM1B H1-10 OSTM1 RBM10 ZNF358 FKBP8 TBCD LONP2 UBR3 ZFYVE16 AHCYL2 TLE2 TNFRSF21 LBX2 PTOV1 NADSYN1 ANKS6 SLC71A2 ERBIN SOX7 OAZ1 SENP7 C5orf24 ZNF611 GALC CXADR NAPG NKAP DCK TMEM33 COMMD2 CRLF3 NOP53 ARCN1 HEXD ATAD1 RBL1 ETV5 GLCE GUK1 GSDMD PLEKHG3 TAPT1 TMEM203 STXBP3 LRRC45 GLIS2 PYROXD1 DCBLD2 MAD1L1 UBR7 MKNK2 TCEA3 FAM193B TMEM38B NCKAP1 WDR83 ARK2N COG6 MALT1 MAP7D1 RPL3 REX1BD ABTB1 TBC1D23 SLC16A12 PACS2 SSNA1 CST6 ETV3 PTBP3 YTHDF3 SLC35F5 GIGYF1 CLCC1 TCEA2 SEL1L NMRAL1 USP9Y F8A3 YIPF4 TSPAN4 DENND4A CHML WNK2 CASD1 MBTPS2 TOR1AIP1 SF3B2 PIH1D1 MAP2K4 PRMT3 SRGAP2C FIS1 STYX TMED9 TNFRSF6B IRF2BP1 RBBP9 FLT1 CAPN10 C2orf81 PIGN MRPS34 METTL15 PKN2 ZFTRAF1 DAZAP2 FAF2 C5orf22 FAM199X TMEM167B GOLPH3 DYNLT3 TMEM219 PKD1 FAABTP RAB21 HEXIM2 ZNF569 ZNF451 FCHO2 DICER1 FGD6 CCNJ ZBTB21 ZXDB MLST8 PRR14 HELZ KLHL9 STK38L MTX3 ATXN2 CLIP4 MTMR6 ATP11B PPIP5K2 IL1RAP OGFR RELCH ARAP1 NUFIP2 SELENOH DPY19L1 BTBD2 LARP4B RB1 ATP13A3 KBTBD8 USP12 NOL4L ZNF81 PM20D2 TCAIM ZNF449 DTYMK RAB13 ABHD2 SLC39A10 GUF1 GNA13 DNAJC24 PLXNB1 TSNAX TMEM135 MANEA LMBR1 PAQR3 PCDHB10 GNAS EPB41L4A ZDHHC20 CNPY3 TRUB1 YES1 RABL6 TRAPPC6B LRIG2 RPL10 VPS4A SERPINB9 SLC45A1 IFT20 VPS4B CRISPLD2 PRELID3B PHC3 PDS5A SOWAHC MAN2C1 LRP12 PEPD IQUB RELL1 ZNF507 DDX6 NAA50 UBXN6 SLC35A3 LPGAT1 KAT7 ACTR8 EPN1 TIMM23B TMEM102 ZCCHC4 ACVR2A MICALL1 MYLK3 OTUD6B SLC25A1 HACE1 FAM8A1 LEMD3 LARP4 ROCK2 ZNF776 RRP1 PIP5K1A RPL13A ABHD17A MEF2C ZMPSTE24 SON PCGF5 TMX3 TMEM209 MYCT1 CDK5 MBNL2 SMO MPST YBX1 MPG GHDC POPDC1 SLAIN1 STUB1 ZBTB17 LZTS2 HDGFL2 BAG6 HEMK1 PDP1 RCOR2 SLC30A6 CBFB CA13 ARL6IP4 NSMCE1 CSNK2A1 ZMYND11 RXRA RAB6A KMT5B RNFT1 PXMP2 SDHAF1 ATP6V0A2 EEF1D RPL21 CIPC UBE4A RPS3A STX10 PWWP2B NTHL1 TUBGCP2 ATAD2B PHTF2 ZBTB47 NME3 MRPL11 FAM50A RPP38 ZYG11B TRIM2 ABRAXAS2 FAM169A CTTNBP2NL ZNF675 TMEM41B GASK1B PPP4R3B BRAF PROS1 GJA3 SYDE1 FBXW5 TMEM64 MTSS2 HSD17B12 HECTD2 MARK1 TNIP1 GTPBP6 RPL14 MYSM1 INF2 TNPO1 DNAJC17 PITPNB ADCK5 GCNT2 B3GALNT2 MTMR12 ACADSB ZC3H7A MGAT4B NECAP1 SAV1 FNDC3A CYP7B1 PDS5B ZFR UEVLD MTMR9 REEP3 PDE7B DNAJB4 BMPR2 USP38 SGPP1 BAD SNRNP35 CARNMT1 RNF38 USP45 MPZL3 AGPAT2 DVL1 RICTOR HACD2 VMA21 SNX4 CCNT2 CASP3 SLC25A24 PRRG1 RNF111 HSPA13 CLDND1 ARID2 SYT11 SHOC2 EXOC6B PDE4D PIK3R4 KIAA1143 EEIG2 PREPL VPS37A JUND SERINC5 TADA3 PCBP2 SELENOM RNASEH2C SDE2 DENND6A SAMTOR LRP11 C10orf88 CD164 RPS2 CTDSPL2 DCUN1D4 TBCEL HYCC2 SHARPIN C5orf15 TYMP ZNF808 EIF5A2 ACSL4 ZNF772 SEC24B EGLN2 DGKH ZNF205 GNA11 MFSD6 LMBRD2 ARMC5 MAPK14 TBC1D17 MIGA1 AFF4 LATS1 FAM13B PHETA1 RIMOC1 SETD7 RNF103 ERCC2 ENPP4 CSNK1G2 TEAD2 AKR1A1 WDR44 BTBD1 BAP1 GABPA BROX MTMR10 WDR36 CNOT4 XPR1 ZNF548 RAB8B ETS1 STAM SNAP29 LTN1 SPCS3 CHM ITGAV SEC13 STARD7 PHF10 LSM14A MOB1A OPTN C3orf38 UBA6 UBE2W NME4 TMEM106B TP53BP2 MXD4 SPRED1 FKBPL SNX16 CEP20 CBY1 SIVA1 BABAM1 PIDD1 SLC35G1 C21orf91 RBBP5 LRP3 ZBTB33 RPRD1A EHMT2 CHMP4A MAPK1IP1L EMCN CENPB B4GALT2 CPD ELL2 TRPC1 SNRNP70 HIRIP3 TMED7 TMEM42 NRP1 SLC38A2 LRRC8C SPTBN5 PRKACB EEF2 LSM4 ANKRD13C NUP155 FYTTD1 CANX ADAM10 PRKAA1 SLC12A2 DNAJC6 MATCAP2 PARD6B MAP2K2 TMEM67 PDLIM5 CCDC126 MAPRE2 EFCAB14 FAM229B NUP160 BOLA1 PDE10A LTBP3 LEF1 ELAPOR2 NUDT19 SCYL2 WDR81 LPCAT3 CHRM2 FBXW11 MTPAP ANKRD28 UBXN11 MDFIC AGPS INTS2 PIK3C2A AP4E1 USP37 KDR SOD2 SLC35A5 ESYT2 RAB2B MOB1B MIB2 CEP170B B3GALNT1 RNF166 PPP1R2 FUZ RLIG1 LYSMD3 B9D2 CDK17 ZDHHC21 HINT3 B3GNT2 PABPC4 METTL26 SIAE TMEM123 ZNF524 ABHD17B IL6ST UBR1 MRTFB SAC3D1 DENND5B OBSL1 DIP2B NUDT4 RDH10 BPNT2 TRAF7 ZNF598 PDE4B ARRDC3 VIM WASHC4 ATP7A GSKIP KLHL31 PLEKHF2 CYLD CERS6 SLC71A1 TMED3 LIMK1 ZFAND2B ARPP19 RFNG FITM2 ZNF260 FAM135A MT-ND4 LAMA5 ETNK1 PRRC1 VPS54 LNPEP FASTK GAPVD1 UBL3 CD81 RALGAPA1 SINHCAF CUL4A LRRC75A NUMB RAPGEF4 STK26 SPSB3 SOCS4 ZNF664 ARHGAP42 HTT ABCA2 HMG20B COL7A1 LRCH2 LAMP2 ABI1 SMAD5 JTB SKIL MZT2B RPS6 MAGT1 TMUB1 TANC1 DNAJC16 APPBP2 XPO4 C12orf57 THOC6 EEF1G SGCB MEF2A IL17RC CREB1 THAP7 ANAPC11 TNRC18 S100A4 NUP58 PPP6R3 NEK7 MAZ MACROD1 CYYR1 SGMS1 DTWD2 TMEM245 CBLL1 USP30 IKZF5 FEM1C TMEM8B FBXO30 UBTD1 ERO1B RNGTT SERINC1 ASMTL HDAC10 USP53 NCAPH2 TRABD RBCK1 RPLP0 RARB PKN1 SELENOI PRKAR2B SLC25A6 STOM KAT2A SLK NPDC1

Column: media-1.xlsx-2a-Supplementary_Information_Table_2_CIBERSORTx_analysis_of_cardiomyocyte-specific_differentially_expressed_genes_in_engineered_cardiac_tissues_treated_with_Myo_SD_IgG
Genes (1359): PIANP GDPD4 FAM241B SORBS1 HTR3E TERB2 LMTK2 GDF9 KCNJ8 SLC47A1 HIGD2A CCDC7 ZSCAN5A ZACN ELP6 COX7A2 CWC25 POLR3K DCLK3 INSIG1 GPI SCMH1 TMOD1 TMEM256 WFIKKN2 SNRPN C11orf98 ZBTB46 GPR158 FOXL2 GPR27 ZNF16 CYFIP2 CRADD GRAP MAPK3 SETD6 ASPG PKNOX2 MPDU1 MASP1 POLR2A KLHL10 CLEC16A GSTT4 WDR74 RTL4 PPT2 TSPAN17 PLAC1 DPYSL5 LGALS9 HACD4 ROR2 PPIAL4E PPIA CTNNA1 RPL24 ARHGAP35 ZFP64 AOAH CD5L NME2 OR6F1 MPZ ITGAD MESP1 EIF2B2 HSD11B2 ARPC1A TGM2 PGK1 MLPH ZMAT2 TMEM132E FAM186A RACK1 GATA1 PPP1R1A ASB2 UROS GSE1 CCL8 MYO7B NGFR CORIN STK35 QRFP HSF2BP MAGIX PSD PSMB4 TRAK1 FCRLB CHRNB3 RFPL4A PYGM MRTO4 PACS1 SGO2 ELFN2 NDUFA8 UBL4B SHBG PNMA6A SAFB2 FHOD3 PTPRCAP DDX27 STAB1 UTS2R CDK5R1 ARF3 DNAH7 DHRS2 COPS9 BCS1L LOC107983987 ATP5MC2 CDK5RAP1 KSR1 RAB40A KDM2B MADCAM1 RFX4 MRPL46 ATP5PO ELF5 SIGLEC1 PRMT8 DNAJB5 SPTBN1 HSBP1L1 NDUFS6 PARS2 ELAPOR1 HCRTR2 NASP FBXL7 HIF1AN WDR37 NPAS4 SLC10A2 ZBTB47 SWSAP1 GNG7 SMPD1 FOXP2 TIMM13 PPME1 ATP5MG SLC5A12 GARIN5A KRT81 BEX2 UBL5 GALR1 CATSPER3 LILRB5 FAM216B CTDNEP1 FCER1G CISD3 POLR1D CCNI2 CD3D RNF216 PREP RERE NOP10 ZIC3 RPL18 ADAMTS8 TNNT3 ACADL IAH1 EZR SLC5A7 RLN2 MCRIP2 TBC1D22B CHRNA2 SMIM38 MRPL24 OR8B12 ZIC2 ADD2 STARD6 COMMD6 MYL3 SLC25A26 TACO1 FAM229A BEST3 DCST1 TPH2 MYLK4 IL10 GALM PSMC5 TIMM50 C1QBP CABP7 TM9SF1 RIPPLY2 RD3 MAP6D1 APOL2 MARK4 MYADM EIF4H MUC6 ANKAR EYA2 C6orf58 MRPL54 PRR32 GBP6 EIF5AL1 BNIP3 MRM2 TREM1 MYOM1 SEC14L4 ASB8 AOC2 CHMP4A MYPOP HLF ZCCHC24 C5AR1 MITF RABL6 OR10G4 MIEN1 HBA1 PDRG1 RBM8A WSCD1 WDR20 RELA GPS2 SRP14 SLCO5A1 POLH NEURL4 SLC22A16 KLRB1 JPH1 IRF6 ARL6IP5 DUSP14 GABARAP SLAMF9 PPFIA4 SENP3 LAMTOR2 ATRN NINJ2 TBC1D8 TGM3 CFAP52 TSR2 DAG1 KCNK17 SAXO4 OR1M1 SUPT5H KRTDAP AP2B1 ITGB7 CRYBA4 RNF5 TCEAL4 COA4 STMN1 CRYBA1 UFC1 ZFP36L1 CSDC2 ZNF516 KLHL3 FAM133A HAGHL CXCR3 FNDC9 DCTN2 HS3ST5 TRAPPC14 RAB6D COX5B MELTF EID1 EHD4 PRICKLE4 PATL1 CFAP100 MAP4 OVCA2 BICD2 PARD3 C15orf61 NPM2 MTNR1A DNAAF9 VWA5B2 MARCO OCSTAMP RCVRN CAMK2A PMP2 SETD1A FBXW4 UNC13B TMEM38A CD53 FAHD2A MRPL12 CAPNS1 GOLGA8H ADAMTS12 PPP1R13B ARHGAP33 LAG3 GIPC2 USP6 NUP210 ENTR1 ZNF541 SMPD3 APLP2 RNASE3 CCL23 DPF2 PAX7 TPPP SEC24C PHF13 DNLZ SMIM35 SRP68 CRY2 SPATA46 COX4I1 PIWIL2 CCDC85C NKX3-2 CMTR1 SPIRE2 TMPRSS13 TAS2R19 VEGFA PDF BHLHE22 SH3BP4 SPINK5 KCNF1 IGFL4 ZER1 NDUFB1 KDM5B CAPN12 P2RX5 PPIF ARPP21 NCAM1 NOX1 CES5A SSU72 VSIG8 ANKRD65 PCDHGA3 AJUBA USHBP1 EDAR HEBP1 COX14 PALM2AKAP2 ANGPTL7 PRG4 CFAP206 FAM124A FNTB XCL1 ARMCX6 LRRC10 SYPL2 KLRC2 TAS2R31 UBE2L5 ERGIC3 ST8SIA5 IK METTL22 TM9SF4 NDUFB10 ALOX15B ATRAID PCDHAC2 ANKRD53 LARP1 TMEM233 FLT4 PCSK1N SYS1 SH2B1 SLC6A16 MPEG1 AUNIP USP39 SGK3 MTERF4 GP2 SYN3 DLX4 CELA2B RNF10 HS3ST1 LONP2 MYMK HNRNPA1L3 NLRP11 RHBDL3 POLR3G SPMIP1 PRB2 IL5 TNFAIP1 H2AJ ALX4 TIAM2 HAX1 DLL1 MAP3K21 TMEM98 USP28 RMDN3 DLL4 ATP5MC3 ECHS1 NFKBIB COX4I2 NDUFB9 ZNF730 CCNJL KCNJ10 BACH2 DUSP23 MRPL15 ITGB3BP FAM25G PCDHGA9 LSM10 POP4 PPP1R36 CXCL10 WFDC10B ELFN1 RANGAP1 CYTH1 FUT9 C19orf84 ZNF177 CC2D2B GOLGA7B DDRGK1 CBFA2T3 MRPL58 OR4M1 KCNQ1 OR56A5 CACNG8 MEGF8 CRYGN ZNF664 PSMB5 EN2 TPPP2 SYNM BCAS1 CA5B SEMG1 ZHX2 CDRT15L2 SLAMF7 CLDN24 DDX25 TIMMDC1 WNT10A SNRPB NPIPA9 SPA17 SERPINB5 TCTA AGBL4 H2AC16 LRRN4 PDE4DIP RPP38 LEKR1 RNASE2 SIK1 DGKG NT5C3B NPIPA2 RPA2 CLEC2A BUD23 COPRS CCDC194 SCN5A SPDYE4 VSTM5 SLC41A1 CLDND2 NRAP VN1R2 TMEM81 CHD7 IWS1 KDELR1 CPNE6 PQBP1 SLC20A2 CCT7 H4C6 EDDM13 DSP GMFG TMEM164 SYNDIG1L HNRNPF BCHE KLHL14 OAZ3 MCF2L PADI4 ZSCAN10 MT1M RTF2 ZSWIM4 NPTX2 TSC22D2 PRELID1 IL1RAPL1 EDF1 C4B_2 TEX29 KIAA0319 TBC1D30 CAMSAP3 C16orf90 TNNT1 TRIM55 MRPL21 PSMC3IP SYN2 TMEM131L MRPS21 HNF4G TMEM234 RGS13 WFDC2 ZNF32 CERK RTP4 PPP1R12B BIN2 HRC SNRNP200 CFAP161 RETSAT ARHGAP17 DUSP5 ZNF608 NYAP1 WDR6 OR2B11 ARL4D ECE2 TBX2 SELENOV MFN2 GNG3 SOSTDC1 ZDHHC11B RPL19 CYP4A11 TBX5 SPDYE12 NHSL3 AGBL3 SETD5 NQO2 HAMP ZBBX CBX4 HIGD1B DMKN TRAPPC4 SDHAF2 SH3RF3 H2BC21 ZNF749 OR2B6 RUNDC3B GIMAP7 WBP2 CHST11 PAM16 CRMP1 CALCB TPBGL MRPS7 PRKN EPG5 DFFA GTPBP1 C11orf97 PSMD7 TAF10 SPAG7 COX10 ARSL ZNF57 F2 PLVAP IL22RA1 GOLGA8O ACOXL ITGA7 FAXC BMP7 NDUFAB1 SP8 KRT4 PARP15 TEN1 DBNDD2 ADD1 CCDC8 PLAGL2 ADRA2A LPIN2 INHBB DNAJC12 RFPL3 ATOH7 CCM2L RAET1G SURF1 HTT KLB PACSIN2 RAI2 INHBE NACA CIMAP3 AKR1E2 MST1R EPHB3 MYL7 TMUB2 CYP26C1 HSPB6 POLG2 UQCRH PTPMT1 FAM149A WNT1 CFAP53 CYP2J2 RAF1 MATN1 CD28 TMPRSS6 DSG3 TNFRSF18 DGKD SLC25A38 CDH22 ATP6V0D2 LRRC24 ELP5 GFRA2 PALLD DTNBP1 JPH4 PRKCB DYRK2 CFAP92 SMIM36 HOXA10 TRABD2B MOCS3 UBE2Z CUTA CFAP57 CALHM3 TAS2R39 CA8 INSL3 MYO18B MPRIP LOC102724023 FTCD UPK3A SBK3 AHSA1 STPG3 MEIS3 PRKACA ODAPH ABCB4 BRD4 EFNB1 RBM43 PTGFRN MSX1 SMIM29 ZDHHC5 RTN4RL2 FDX2 SMCO2 AADACL3 CEP85 CACNA1E CMYA5 RPS10 CALR3 ATP5MJ DNER NPIPB13 RAC1 ZIC1 ZNF703 PRR15 ERP29 SPIN2A ERICH6 PFN4 AARD EMG1 TEX47 TEX13C ING1 TDRD5 TNFRSF8 TCEAL3 LIG3 POR INHBC GCGR FXR2 CFAP46 SNN BZW2 NKD1 ENTREP3 SNRPC C6orf132 RBM11 TAS2R20 LGALS7B SEL1L2 USF2 CHRNA4 MSH4 CLNK OR2A25 UBE2O ERICH2 MCM3AP AFAP1L1 NLGN3 OSTN SLC22A1 UBE2J2 CHIT1 PTK2B PRDX5 TRIM67 DHX8 TMEM225 CD38 GFOD1 SCN4A LAMA2 TCF7 FFAR4 SAP30BP UBQLNL KCTD11 CARMIL2 TERF2IP CT45A10 MC4R NALF2 PHACTR1 REEP2 RIIAD1 POLR2C CACNA2D4 UNC45B GJB2 CIMAP1D ASGR1 GFER SYT14 ADCYAP1 CMKLR1 PPP1R17 RIBC2 EXOSC6 RAB19 NOMO2 OR8A1 NME6 KIF26B CLEC2L DOCK2 H1-2 LDB3 DNASE1L2 TADA2B USP51 BTG4 CATIP RBM38 VRK3 ATP5ME EXOC3L1 GSTO1 ACTC1 RYR2 COX6A1 PIH1D2 RIMKLA GARNL3 TCEAL6 CRH RPRD2 NABP2 NANS TPTE EXOSC7 PGM5 SMURF1 LCMT1 STARD3 SPATA24 TPO TTC28 WFDC11 UBXN1 FKBP2 PTGER1 ATP11A ACBD6 EGF SSX7 OSBPL2 KRT5 MOBP GPR171 ANGPTL5 HM13 TTC7B ETS2 PROB1 TRUB2 ATP5MC1 HID1 RASL10B STK31 GRK1 FCGR2A SSX1 SACK1C BAG3 POM121C MEP1A ILKAP NUDT16 KCNIP4 FREY1 TAGLN3 PRKCD ZNF598 NPIPB3 TP63 GOLGA8K ACAT1 PSMD8 UBE2M UTS2B GLIPR1L2 MRPL36 BEND2 PEBP1 POLE2 ZNF746 IPO9 ALKBH5 GATA6 HRH3 C20orf141 LCN2 GNA12 USP36 PA2G4 CLEC17A NFX1 GPT C20orf202 UNC13C GABRQ SMIM34 IGF2BP2 MAGEA2 MRPS23 SIGLEC14 RHBDL1 ACP5 OXCT2 NPIPB15 MRPS18B HEPHL1 ZFAT MAGI1 GRAP2 RNF4 STYXL1 STMND1 LRRC70 MTPN INCENP ACP6 SYCE3 SRRM5 PELO MRPL16 SF3A1 LYSMD1 SPMAP1 MRPL43 PINX1 STK10 CASP5 NELFE OVOL3 DNAAF4 TMEM127 LRRC18 MRPS15 KIF13A SOWAHD ANKK1 FDXR COA3 MCAT DLL3 DIABLO ABCG4 EFCC1 DRG1 HINT1 CTNNBL1 PLA2G2C OR1L3 NUDT14 DNMT1 CDIPT PPDPFL RNF208 SOD1 FNDC4 OXA1L OR6N1 SPTLC3 SLC4A9 ITPRIP C9orf152 CMA1 TPD52L1 CFAP58 SDC3 EIF3K RAB6B FGF19 CHGA IPPK DYRK4 LY6G6D SDR39U1 ARHGAP44 SPTB SLC25A44 CCDC148 ABHD12 SUPT4H1 RAVER1 IL2RB TP53TG3 DYNLRB1 ZNF669 CPA6 XKRX SLC35F6 BATF CAMKK1 ZMYND19 EPHA3 DCC AKIP1 SSX4 JADE2 SELENOW NIT1 BEST4 TMEM97 CZIB SPR FBXO2 PHB1 TDRD9 TNS1 DNAI7 FMNL1 CYTH2 TRIB2 ATG9A VWA2 JAGN1 C20orf144 GRAMD4 COX7B PRKAB1 SEMA3E ALK ITPKB PPIAP40 ACO2 ST8SIA2 RNF113B TMCO2 FBXO21 PRADC1 FBXO42 CARM1 TMEM185B MAP2K1 CENPS MYOC ZNF576 SLC17A3 TOMM40L DENND5A LAMTOR5 SLC19A3 TRIML1 SF3B5 PLAAT3 RBM17 MS4A2 SPINK7 NAV2 AMFR SUN3 REM2 TRIM61 POU5F1 NDUFA6 SRF PFKM PGA3 CUX1 ZNF865 PGA4 RCSD1 POLD4 CALHM1 XIRP1 OR6V1 C17orf107 GPX6 MED8 IGSF5 CACNA1F ASIC4 GTF3A FAM81B MRPL11 NXPH3 HMCN2 SCAMP3 PRKRIP1 PPP1R14C REG3G LVRN CLXN C2CD3 TSHR NECTIN1 NFRKB RBM20 TSACC CATSPERH GPR135 PAX1 AGBL1 CD37 COMTD1 OR1Q1 MEF2D ECI2 LRRC4 ARL16 TMEM186 FKBP1B NPPA MS4A18 KBTBD11 TIMM44 RNF185 PPP1R14B CELF4 MTMR3 RAET1E ATP5F1A COL22A1 ZDHHC4 TAS2R9 CLRN1 GPR22 H1-7 UBE2Q1 RREB1 RFFL CSNK2B HUNK HK1 DENND2B GRK7 COX7C NLRP12 KCNH6 CLTA KCNJ14 GABRA5 MRPL20 NPR1 CCDC33 COMMD7 ITIH1 NGRN MRPS25 OAS1 TMPRSS4 SARNP NEDD8 RSPO4 NDUFA1 H2AC8 NDUFS3 MAP1LC3C GRAMD1B GOLGA8T IL1R2 MAGEB10 CLSTN1 LBX1 CINP USP17L26 UAP1L1 ARHGAP31 MAP3K15 JAKMIP1 SMTNL1 A2M HCLS1 RBX1 TMEM150A CRTC3 KATNIP NPLOC4 B3GAT3 OR6P1 DRC11 FN3K VPREB3 HSPB3 EME2 SPATA4 IFNA13 PUM1 MRPS24 TSFM RBM23 SYNDIG1 COLEC11 FAM171A1 GYS1 C12orf56 PSENEN SLC30A8 CADM3 USP17L23 TMEM121B COLQ SLAMF8 HMOX2 DEMA1 KLHDC7A PPP1R3F CACNB1 NOG ACER2 DCLK2 KANSL3 HOXB5 MTSS1 IQSEC2 NECAB2 LRFN2 CSTB SLC52A3 MYZAP MOGAT1 ANXA9 MYADML2 SPON1 PSME1 TIGD3 MPP2 PRDM9 EDEM2 GOLGA6L4 DDI1 GATA4 GNAT2 COX5A DES ATP5PD NOMO1 ENTPD2 CYP2W1 OOSP1 H3C7 CEMP1 LRRC4B FASLG TMPRSS11A MRPL52 AIMP2 H3-3A COQ4 CSF2RB NHP2 SLC25A5 IL20RA PLEK MRPL57 NCR1 GFOD2 CUX2 CATSPERZ UBB FANCD2OS CFDP1 REP15 RP1 VSTM2L EMC6 ATP6V0B LGALS7 FAM32A HEPH RAB6C LSM4 IRF9 SULT1A2 NFAM1 OOSP3 LYRM4 CPM OR2H2 SPOCK2 SFSWAP P2RY13 TMEM18 PHB2 SVIL AMY1C DTNB CXXC4 PANO1 TIMM8B MMP24OS CLASP1 MAB21L3 MYOD1 GALNT8 H2BC12L WDR45 NCF1 PEG10 OR10A5 LDHB NOP9 ASTN1 LPIN3 EZHIP CHAD RBPMS VPS39 C9orf50 TSPAN9 KCNK3 ALDH7A1 FAM53B FOXN4 ZNF777 DCAF5 CEP68 SLC35G5 JTB OR2AG1 ANKRD29 PSMD9 NLRP2B ALPK2 TARM1 GDPD2 CHERP UGT2A1 SNX32 TEAD3 GSTK1 HHLA1 ASPNAT MRPS33 DTX1 OR51B4 CYB5D2 GOLGA6L7 OR2L5 LDHC CXCR2 ACTL8 UQCR11 RUMY1 HK3 IGSF10 ABTB2 CNIH2 KLC1 UQCRQ SCUBE3
